Source: Rummagene, which extracts columns of genes from supplementary tables. Genes are given as human symbols even where the study used another organism, and not in the table's order.

Genes (2145): A1CF, A2M, AADAC, ABAT, ABCA1, ABCC3, ABHD17C, ABHD2, ABHD3, ACAA2, ACAT1, ACAT2, ACMSD, ACOT7, ACP5, ACSL4, ACSL5, ACTB, ACTG1, ACTL6A, ACTN1, ACTN4, ADAM10, ADAM15, ADAM8, ADD3, ADH1A, ADH1B, ADH1C, ADI1, ADIRF, ADM, ADRM1, AFDN, AGR2, AGR3, AGT, AGTRAP, AGXT, AHCY, AHNAK, AHNAK2, AHR, AHSA1, AIF1, AKAP12, AKAP13, AKR1B1, AKR1B10, AKR1C1, AKR1C2, AKR1C3, ALB, ALDH16A1, ALDH1A1, ALDH2, ALDH3A2, ALDOB, ALKAL2, ALKBH7, ALOX5, ALOX5AP, ALYREF, AMBP, AMN, AMOTL2, ANAPC11, ANAPC5, ANGPTL4, ANKLE2, ANKRD1, ANKRD11, ANKRD12, ANKRD37, ANLN, ANO6, ANP32A, ANP32B, ANP32E, ANPEP, ANXA1, ANXA13, ANXA2, ANXA3, ANXA4, ANXA9, AP2B1, AP2S1, APCS, APLP1, APLP2, APMAP, APOA1, APOA2, APOB, APOC1, APOC3, APOE, APOH, APOL1, APOL6, APOM, APP, AQP1, AQP3, AQP5, AREG, ARGLU1, ARHGAP11A, ARHGAP21, ARHGAP5, ARHGDIA, ARHGDIB, ARHGEF39, ARID4B, ARID5B, ARL14, ARL4A, ARL4C, ARL5B, ARL6IP1, ARL6IP5, ARLN, ARPC2, ARPC5, ARPC5L, ARPP19, ASF1B, ASGR1, ASGR2, ASPH, ASPM, ATAD2, ATAD5, ATF3, ATF4, ATF5, ATOX1, ATP1A1, ATP1B3, ATP5F1A, ATP5F1B, ATP5F1C, ATP5F1D, ATP5IF1, ATP5MC2, ATP5MC3, ATP5ME, ATP5MF, ATP5MG, ATP5MK, ATP5PB, ATP5PD, ATP5PF, ATP5PO, ATP6AP2, ATP6V0B, AURKA, AURKAIP1, AURKB, AZGP1, AZIN1, B2M, B4GALT1, B4GALT4, BAAT, BACH1, BAG1, BAG3, BAMBI, BANF1, BARD1, BASP1, BAZ1B, BBC3, BBLN, BCAM, BCAP31, BCAS1, BCL2A1, BCL2L12, BCL3, BCO2, BEX3, BHLHE40, BICC1, BIRC3, BIRC5, BKGD, BLOC1S1, BLVRB, BMP2, BMP6, BNIP3, BNIP3L, BOD1L1, BOLA3, BPIFB1, BRCA1, BRCA2, BRD2, BRD8, BRI3BP, BSG, BST2, BTF3, BTG1, BTG2, BTG3, BUB1, BUB1B, BUB3, BZW1, C11orf24, C12orf57, C12orf75, C19orf33, C1QA, C1QB, C1QBP, C1QC, C1R, C1S, C1orf162, C1orf56, C2, C21orf58, C3, C4BPA, C4BPB, C5, C5AR1, C8G, C9orf40, CA9, CACYBP, CALM1, CALM2, CALM3, CALR, CALU, CAMK2N1, CAMTA1, CAND1, CAP1, CAPG, CAPN12, CAPN2, CAPN8, CAPRIN2, CAPZB, CARD16, CASP1, CASP4, CAT, CBX1, CBX3, CBX5, CCDC34, CCDC68, CCDC80, CCDC85B, CCDC88A, CCDC91, CCL2, CCL20, CCL28, CCL3, CCL3L1, CCL4, CCL4L2, CCL5, CCNA2, CCNB1, CCNB2, CCND1, CCNF, CCNI, CCNL1, CCT2, CCT5, CCT6A, CCT7, CCT8, CD14, CD24, CD2AP, CD37, CD44, CD47, CD48, CD52, CD53, CD55, CD59, CD63, CD68, CD69, CD74, CD82, CD83, CD9, CDA, CDC123, CDC20, CDC25B, CDC27, CDC42, CDC42EP3, CDC42EP5, CDC45, CDC6, CDCA2, CDCA3, CDCA4, CDCA5, CDCA8, CDCP1, CDH17, CDH2, CDH6, CDHR5, CDK1, CDK16, CDK5RAP2, CDKN1A, CDKN2C, CDKN2D, CDKN3, CDT1, CDV3, CEACAM1, CEACAM5, CEACAM6, CEACAM7, CEBPA, CEBPB, CEBPD, CELF2, CENPA, CENPE, CENPF, CENPH, CENPK, CENPL, CENPM, CENPN, CENPQ, CENPU, CENPW, CENPX, CEP295, CEP55, CEP70, CERS2, CES1, CES2, CFB, CFH, CFHR1, CFI, CFL1, CFLAR, CFTR, CGN, CHAF1A, CHCHD10, CHCHD2, CHCHD7, CHEK1, CHMP1B, CHMP2B, CHORDC1, CHST13, CHST9, CIB1, CIP2A, CISD2, CISD3, CIT, CITED2, CITED4, CKAP2, CKAP2L, CKAP5, CKLF, CKS1B, CKS2, CLDN1, CLDN10, CLDN3, CLDN4, CLEC2B, CLIC1, CLIC3, CLIP1, CLK1, CLMP, CLSPN, CLTB, CLU, CMC2, CMPK1, CMSS1, CMTM8, CNIH4, CNOT12, CNOT2, CNPY2, COA1, COL18A1, COL6A1, COL6A2, COMMD4, COMMD8, COMT, COPRS, CORO1A, COTL1, COX17, COX4I1, COX5A, COX5B, COX6B1, COX7A2L, COX7B, COX7C, COX8A, COXFA4, COXFA4L3, CP, CPB2, CPD, CPE, CPM, CPQ, CRABP2, CREB3L1, CREB5, CREG1, CRELD2, CREM, CRP, CRYAB, CSE1L, CSF3R, CSN3, CSNK1E, CSPP1, CSRNP1, CST3, CSTA, CSTB, CTHRC1, CTNNA1, CTNND1, CTSA, CTSB, CTSC, CTSD, CTSE, CTSF, CTSH, CTSL, CTSS, CTSV, CTSZ, CTTN, CUTA, CX3CL1, CXADR, CXCL1, CXCL16, CXCL17, CXCL2, CXCL3, CXCL5, CXCL6, CXCL8, CXCR4, CYB5A, CYB5B, CYBA, CYBB, CYCS, CYP2C8, CYP3A5, CYP3A7, CYP4A11, CYSTM1, CYTIP, DAAM1, DAP, DBF4, DBI, DCAF6, DCBLD1, DCBLD2, DCDC2, DCK, DCTN3, DCXR, DDIT3, DDIT4, DDOST, DDR1, DDT, DDX24, DDX39A, DDX3X, DDX3Y, DDX46, DDX5, DDX60, DECR1, DEDD2, DEFB1, DEK, DENR, DEPDC1, DEPDC1B, DEPP1, DHCR24, DHFR, DHRS7, DHRS9, DIAPH3, DKC1, DKK1, DLGAP4, DLGAP5, DNAJA1, DNAJB1, DNAJB2, DNAJB4, DNAJB6, DNAJC15, DNAJC22, DNAJC8, DNAJC9, DNMT1, DNPH1, DOCK5, DOCK8, DPP7, DRAP1, DSC2, DSEL, DSG2, DSP, DST, DTL, DTYMK, DUOX2, DUOXA2, DUSP1, DUSP10, DUSP2, DUSP4, DUSP5, DUSP6, DUSP8, DUT, DYNC1H1, DYNLL1, E2F1, EBNA1BP2, EBP, EBPL, ECHS1, ECI1, ECM1, ECT2, EDN1, EEF1AKMT2, EEF1B2, EEF1D, EEF1E1, EEF2, EFNB2, EGFR, EGLN1, EGLN3, EGR1, EGR2, EGR4, EHF, EIF1, EIF2AK2, EIF2S2, EIF3A, EIF3I, EIF3J, EIF3K, EIF4A2, EIF4EBP1, EIF4G2, EIF5, EIF5A, EIF5B, ELF1, ELF3, ELK4, ELOB, EMC9, EMP1, EMP2, EMP3, ENAH, ENO1, ENO2, ENSA, ENTPD5, EPB41L2, EPC1, EPHA2, EPHX1, EPS8, EPS8L1, EPSTI1, ERBB3, EREG, ERGIC2, ERH, ERICH5, ERO1A, ERP29, ERRFI1, ESCO2, ESRP1, ESYT2, ETFB, ETFRF1, ETS1, ETS2, EVI2B, EZH2, EZR, F10, F2, F3, F5, FABP5, FAIM, FAM107B, FAM111A, FAM111B, FAM133B, FAM13A, FAM162A, FAM171A1, FAM177A1, FAM3D, FAM50A, FAM53C, FAM89B, FANCI, FAU, FBLN1, FBP1, FBXO32, FBXO5, FCER1G, FCGR2A, FCGR2B, FCGR3A, FCGR3B, FCGRT, FDCSP, FDFT1, FDPS, FEN1, FERMT1, FGA, FGB, FGFR1, FGFR1OP2, FGFR2, FGFR3, FGFR4, FGG, FGL1, FHL2, FIBP, FILIP1L, FKBP3, FKBP4, FKBP5, FLNA, FLNB, FMNL1, FMO5, FN1, FNDC3B, FOLR1, FOS, FOSB, FOXC2, FOXM1, FOXQ1, FRMD4A, FRMD6, FRS2, FSCN1, FSTL3, FTH1, FTL, FUCA1, FUS, FUT2, FXR1, FXYD3, FXYD5, FYB1, G0S2, G2E3, G6PC1, GABARAPL1, GABRP, GADD45A, GADD45B, GAGE2A, GALNT3, GAMT, GAPDH, GAS2L3, GATM, GBA1, GBE1, GBP1, GBP2, GBP3, GC, GCA, GCHFR, GCNT3, GCSH, GDF15, GDI1, GEN1, GFPT1, GFUS, GGCT, GGH, GINS1, GINS2, GJA1, GJB1, GLB1, GLMP, GLO1, GLRX, GLRX3, GLRX5, GLUL, GMDS, GMFG, GMNN, GMPS, GNAI2, GNAS, GNB1, GNS, GOLGA3, GOLGA8A, GOLGA8B, GOLGB1, GOLM1, GOLM2, GP2, GPAA1, GPBP1, GPC6, GPI, GPNMB, GPR183, GPR65, GPRC5A, GPSM2, GPSM3, GPT2, GPX2, GPX4, GRB2, GRK6, GRN, GSPT1, GSTA1, GSTK1, GSTO1, GSTP1, GTF2A2, GTF3C6, GTSE1, GUSB, H1-10, H1-4, H2AC20, H2AC6, H2AX, H2AZ1, H2AZ2, H2BC11, H3-3A, H3-3B, H4C3, HABP2, HACD2, HACD3, HADHA, HADHB, HAGH, HAT1, HAX1, HBEGF, HBP1, HCFC1R1, HCLS1, HCST, HDAC1, HDGF, HELLS, HERPUD1, HES1, HES4, HEXA, HEXB, HEY1, HHEX, HILPDA, HINT1, HJURP, HK2, HLA-A, HLA-B, HLA-C, HLA-DMA, HLA-DMB, HLA-DPA1, HLA-DPB1, HLA-DQA1, HLA-DQA2, HLA-DQB1, HLA-DRA, HLA-DRB1, HLA-DRB5, HLA-E, HLA-F, HLTF, HMG20B, HMGA1, HMGA2, HMGB1, HMGB2, HMGB3, HMGCS1, HMGCS2, HMGN1, HMGN2, HMGN3, HMMR, HMOX1, HNRNPA0, HNRNPA1, HNRNPA2B1, HNRNPA3, HNRNPAB, HNRNPD, HNRNPF, HNRNPH1, HNRNPH3, HNRNPM, HNRNPR, HNRNPU, HNRNPUL1, HOMER2, HP1BP3, HPGD, HPN, HPRT1, HPX, HRG, HS3ST1, HSD11B1, HSD17B10, HSD17B11, HSD17B12, HSD17B2, HSP90AA1, HSP90AB1, HSP90B1, HSPA1A, HSPA1B, HSPA5, HSPA6, HSPA8, HSPB1, HSPB8, HSPD1, HSPE1, HSPH1, HTRA1, ICAM1, ICMT, ID1, ID2, ID3, ID4, IDH1, IDH2, IDI1, IDS, IER2, IER3, IER5, IER5L, IFI16, IFI27, IFI35, IFI44, IFI44L, IFI6, IFIH1, IFIT1, IFIT2, IFIT3, IFITM1, IFRD1, IFT25, IGF1R, IGF2BP2, IGFBP1, IGFBP2, IGFBP3, IGSF6, IKBIP, IKBKB, IL18, IL1B, IL1RN, IL2RG, IL32, IL33, IL6ST, IL7R, ILF2, ILF3, IMMP1L, INAVA, INPP4B, INSIG1, INSIG2, INTS13, INTS6, IQGAP1, IQGAP2, IQGAP3, IRF1, IRF7, IRS2, ISG15, ISG20, ITGA2, ITGA3, ITGA5, ITGA6, ITGAE, ITGAV, ITGAX, ITGB1, ITGB1BP1, ITGB2, ITGB3BP, ITGB4, ITGB6, ITIH1, ITIH2, ITIH4, ITIH5, ITM2B, ITM2C, ITPR3, JAG1, JMJD1C, JMJD6, JPT1, JTB, JUN, JUNB, JUND, JUP, KATNBL1, KCNK1, KCNK6, KDM1A, KDM3A, KDM6B, KHDRBS1, KIF11, KIF14, KIF18A, KIF18B, KIF20A, KIF20B, KIF22, KIF23, KIF2C, KIF4A, KIF5B, KIFC1, KLF10, KLF2, KLF4, KLF5, KLF6, KLF7, KLK10, KLK11, KLK6, KMT5A, KNG1, KNL1, KNSTRN, KPNA2, KPNB1, KRAS, KRT16, KRT17, KRT18, KRT19, KRT23, KRT5, KRT6A, KRT8, KTN1, LACTB2, LAMA3, LAMB3, LAMC2, LAMP1, LAMP2, LAMTOR2, LAPTM4B, LAPTM5, LBR, LCN2, LCP1, LCP2, LDHA, LDHB, LDLR, LEAP2, LEMD3, LEPROT, LETM2, LGALS1, LGALS2, LGALS3BP, LGALS4, LGALS9, LIF, LIG1, LIMA1, LIMCH1, LIMS1, LIPH, LITAF, LLPH, LMAN1, LMAN2, LMCD1, LMNA, LMNB1, LMNB2, LMO4, LMO7, LPGAT1, LPIN2, LRG1, LRPAP1, LRR1, LRRC59, LRRFIP1, LSM2, LSM3, LSM4, LSM5, LSM8, LSP1, LSR, LST1, LTAP1, LTB, LTBP1, LTBP3, LTBP4, LY6D, LY6E, LY6K, LY96, LYN, LYPD6B, LYPLA1, LYZ, MACF1, MACROH2A1, MAD2L1, MAD2L2, MAF, MAFB, MAFF, MAFK, MAGOH, MAGOHB, MAL2, MALL, MAN1A2, MANF, MAOB, MAP1LC3B, MAP3K13, MAP3K2, MAP4, MAP4K4, MAPRE1, MARCKS, MARCKSL1, MAZ, MBOAT7, MCL1, MCM3, MCM4, MCM5, MCM6, MCM7, MDH1, MDK, MDM2, MED15, MEIS2, MELK, MFGE8, MGME1, MGST1, MGST2, MGST3, MIDN, MINDY2, MIS18A, MIS18BP1, MKI67, MLEC, MLF1, MLH3, MLPH, MLXIPL, MMP7, MND1, MNDA, MNS1, MOB1A, MORF4L2, MPC2, MPHOSPH9, MPRIP, MPZL2, MRFAP1, MRPL11, MRPL12, MRPL19, MRPL24, MRPL37, MRPL47, MRPL51, MRPS11, MRPS15, MRPS16, MRPS21, MRPS23, MRPS6, MS4A6A, MS4A7, MSLN, MSMO1, MSN, MSR1, MSRB2, MT-CO1, MT-CO2, MT-CYB, MT-ND1, MT-ND4L, MT-ND6, MT1X, MT2A, MTCH2, MTHFD2, MUC1, MUC13, MUC3A, MUC4, MUC5B, MX1, MX2, MXD1, MXD3, MYADM, MYBL2, MYDGF, MYH14, MYH9, MYLIP, MYO1E, MYO1F, MZT1, MZT2A, MZT2B, NAA50, NACA, NAMPT, NAP1L1, NAP1L4, NAPRT, NASP, NAXE, NBDY, NBL1, NCAPD2, NCAPD3, NCAPG, NCAPG2, NCAPH, NCEH1, NCF1, NCF2, NCOA7, NDC80, NDRG1, NDRG2, NDUFA1, NDUFB10, NDUFB2, NDUFB7, NDUFC2, NDUFS2, NDUFS5, NDUFS6, NDUFS7, NDUFS8, NDUFV2, NEB, NECTIN1, NECTIN4, NEDD9, NEK2, NEK7, NENF, NET1, NEU1, NFE2L2, NFKBIA, NFKBIZ, NMB, NME1, NMU, NNMT, NONO, NPC2, NPDC1, NPEPPS, NPM1, NQO1, NR2F1, NR2F2, NR4A1, NR4A2, NR4A3, NRARP, NRDC, NSD2, NUAK2, NUCB1, NUCB2, NUCKS1, NUCLEOLIN, NUDC, NUDCD2, NUDT1, NUDT15, NUDT5, NUF2, NUP107, NUP37, NUP50, NUPR1, NUSAP1, NXPH4, OAS1, OAS3, ODAM, ODC1, OGA, OGFRL1, OIP5, OLFM4, OLR1, ONECUT1, ONECUT2, OPTN, ORC6, ORM1, ORM2, OS9, OSM, OSMR, P4HA1, P4HA2, P4HB, PA2G4, PAEP, PAFAH1B3, PAG1, PAH, PAICS, PARK7, PARP1, PARP10, PARP14, PARP9, PARPBP, PBK, PBXIP1, PCK1, PCLAF, PCLO, PCMT1, PCMTD1, PCNA, PCNT, PCSK1N, PDAP1, PDCD5, PDE4B, PDGFA, PDIA3, PDIA4, PDIA6, PDK1, PDK4, PDLIM7, PDXK, PDZK1, PDZK1IP1, PEG10, PERP, PFDN4, PFDN5, PFKFB3, PFKP, PFN1, PFN2, PGAM1, PGK1, PGLYRP2, PGP, PGRMC1, PHACTR1, PHF19, PHGDH, PHKG1, PHLDA1, PHLDA2, PHLDA3, PHYH, PI3, PIF1, PIGR, PIH1D1, PIK3R1, PIM1, PIM3, PIMREG, PKIA, PKIB, PKM, PKMYT1, PLAC8, PLAT, PLAU, PLAUR, PLBD1, PLCG2, PLEC, PLEK, PLEKHO1, PLIN2, PLIN3, PLIN5, PLK1, PLK2, PLK3, PLLP, PLOD2, PLP2, PLPP2, PLS3, PLSCR1, PLXNA3, PLXNB2, PMAIP1, PMEPA1, PMP22, PMVK, PNISR, PNN, PNRC1, POC1A, POLE3, POLR2G, POLR2K, POLR2L, PON1, PON2, PON3, PPDPF, PPFIBP1, PPIA, PPIB, PPIC, PPIF, PPIH, PPM1G, PPP1CA, PPP1CB, PPP1CC, PPP1R13L, PPP1R14B, PPP1R14C, PPP1R15A, PPP1R15B, PPP1R16A, PPP1R18, PPP1R1B, PPP2R5C, PRC1, PRDX1, PRDX2, PRDX3, PRDX4, PRDX6, PRKAB2, PRKDC, PRMT1, PRNP, PROC, PROX1, PRPF40A, PRPSAP1, PRR11, PRR13, PRSS23, PRSS3, PSAP, PSCA, PSIP1, PSMA1, PSMA3, PSMA4, PSMA5, PSMA7, PSMB1, PSMB2, PSMB3, PSMB6, PSMB8, PSMB9, PSMC3, PSMC5, PSMD1, PSMD11, PSMD14, PSMD2, PSMD4, PSME2, PSMG1, PSMG2, PTBP3, PTGDS, PTGER4, PTGES, PTGES3, PTGS2, PTHLH, PTMA, PTMS, PTP4A1, PTP4A2, PTPN12, PTPRC, PTS, PTTG1, PTTG1IP, PXN, PYGL, QPRT, RAB11FIP1, RAB13, RAB1B, RAB27B, RAB2A, RAB32, RAB3IP, RAB4A, RABGAP1L, RAC2, RACGAP1, RACK1, RAD21, RAD51AP1, RAI14, RALA, RALBP1, RAN, RANBP1, RANGAP1, RAP1B, RARRES1, RARRES2, RASD1, RASGEF1B, RBBP7, RBCK1, RBM17, RBM39, RBM42, RBM47, RBM8A, RBMS1, RBMX, RBP1, RBP4, RBPJ, RBX1, RCC2, RCN2, RDX, RECQL4, REEP4, REEP6, REG1A, REL, RELN, RFC2, RFC4, RGCC, RGS1, RGS10, RGS2, RGS3, RGS4, RHEB, RHNO1, RHOA, RHOB, RHOBTB3, RHOC, RHOU, RHOV, RICTOR, RIDA, RILPL2, RIOK3, RNASE1, RNASEH2C, RNASET2, RND1, RND3, RNF213, RNF26, RNMT, RPA1, RPA3, RPL10, RPL10A, RPL11, RPL12, RPL13, RPL13A, RPL14, RPL15, RPL18, RPL18A, RPL19, RPL21, RPL22, RPL23, RPL23A, RPL24, RPL26, RPL27, RPL27A, RPL28, RPL29, RPL3, RPL30, RPL31, RPL32, RPL34, RPL35, RPL35A, RPL36, RPL36A, RPL37, RPL37A, RPL38, RPL39, RPL39L, RPL4, RPL41, RPL5, RPL6, RPL7, RPL7A, RPL8, RPL9, RPLP0, RPLP1, RPLP2, RPN2, RPS10, RPS11, RPS12, RPS13, RPS14, RPS15, RPS15A, RPS16, RPS18, RPS19, RPS2, RPS21, RPS23, RPS24, RPS25, RPS27, RPS27A, RPS28, RPS29, RPS3, RPS3A, RPS4X, RPS4Y1, RPS5, RPS6, RPS7, RPS8, RPS9, RPSA, RRAS, RRBP1, RRM1, RRM2, RSRC1, RSRC2, RTF1, RTN4, RUNX1, RUNX3, RUSC1, RUVBL1, RUVBL2, S100A1, S100A10, S100A11, S100A13, S100A16, S100A2, S100A4, S100A6, S100A8, S100A9, S100P, SAA1, SAC3D1, SACK1D, SAE1, SAMD9, SAMHD1, SAMSN1, SAP30, SAPCD2, SAT1, SAT2, SBDS, SCARB2, SCCPDH, SCD, SCLT1, SCNN1A, SCOC, SCP2, SCPEP1, SDC2, SDC4, SDCBP, SDCBP2, SDF2L1, SDHB, SDHC, SDR16C5, SEC11C, SELENBP1, SELENOP, SELENOW, SEM1, SEMA3C, SEMA3E, SEMA4B, SEPHS1, SEPHS2, SERBP1, SERF2, SERINC1, SERINC3, SERP1, SERPINA1, SERPINA5, SERPINA6, SERPINB1, SERPINB13, SERPINB3, SERPINB4, SERPINB5, SERPINB6, SERPINB9, SERPIND1, SERPINE1, SERPINE2, SERPINF1, SERPINF2, SERPING1, SERPINH1, SERTAD1, SERTAD3, SET, SF1, SF3B5, SFN, SFPQ, SFRP5, SFT2D1, SFTA2, SGK1, SGMS2, SGO1, SGO2, SH3BGRL3, SH3KBP1, SHCBP1, SHROOM3, SIL1, SIVA1, SKA1, SKA2, SKA3, SKIL, SLA, SLBP, SLC11A1, SLC12A2, SLC16A3, SLC20A1, SLC20A2, SLC25A25, SLC25A36, SLC25A37, SLC25A39, SLC25A5, SLC27A3, SLC2A1, SLC2A2, SLC2A3, SLC30A10, SLC35E3, SLC37A4, SLC38A2, SLC39A1, SLC39A4, SLC3A2, SLC40A1, SLC44A1, SLC44A4, SLC4A4, SLC5A3, SLC6A14, SLC6A8, SLC75A1, SLC7A5, SLFN13, SLPI, SMAD3, SMC1A, SMC2, SMC3, SMC4, SMIM19, SMOX, SMS, SNCG, SNRNP25, SNRPA1, SNRPB, SNRPC, SNRPD1, SNRPD2, SNRPD3, SNRPE, SNRPF, SNRPG, SNX5, SOCS3, SOD1, SOD3, SORBS2, SOX4, SOX9, SPA17, SPAG5, SPAG9, SPC24, SPC25, SPDL1, SPI1, SPINK1, SPINT1, SPINT2, SPON2, SPP1, SPTBN1, SPTSSA, SQLE, SRGN, SRI, SRM, SRP9, SRPK1, SRRM1, SRSF2, SRSF3, SRSF5, SRSF7, SRSF9, SSR2, SSRP1, ST14, ST3GAL1, ST6GAL1, STARD10, STAT1, STAT2, STC1, STIP1, STK17A, STK17B, STK24, STK38L, STMN1, STMN2, STOM, SUB1, SUCNR1, SULT1C4, SUMO3, SUPT16H, SUZ12, SYNCRIP, SYNE2, SYNGR1, SYNGR2, SYT8, TACC1, TACC3, TACSTD2, TAF15, TAF1D, TAF7, TAGAP, TALDO1, TANC2, TANK, TAOK1, TAP1, TAPBP, TARS1, TC2N, TCEA1, TCEAL9, TCF19, TCIM, TCN1, TCOF1, TCP1, TECR, TENM2, TENT5A, TES, TESC, TF, TFAM, TFDP1, TFF1, TFF2, TFF3, TFPI, TFPI2, TFR2, TGFB1, TGFBI, TGIF1, TGM2, THBS1, TIMM10, TIMM13, TIMP1, TIMP3, TINAGL1, TIPARP, TIPE1, TJP1, TK1, TM4SF1, TM4SF4, TM4SF5, TM7SF3, TMA7, TMBIM1, TMBIM4, TMC5, TMCO1, TMEM106C, TMEM141, TMEM14A, TMEM14B, TMEM158, TMEM160, TMEM176A, TMEM176B, TMEM205, TMEM237, TMEM238, TMEM45A, TMEM45B, TMEM50A, TMEM54, TMEM59, TMEM63A, TMEM98, TMPO, TMPRSS3, TMPRSS4, TMSB10, TMSB4X, TMT1A, TMT1B, TNFAIP2, TNFAIP3, TNFRSF11B, TNFRSF12A, TNFRSF1B, TNFRSF21, TNFSF10, TNFSF13B, TNS1, TOB1, TOMM20, TOMM40, TOMM5, TOMM7, TOP1, TOP2A, TOPBP1, TP53BP2, TP53INP1, TPGS2, TPM1, TPM2, TPM3, TPM4, TPR, TPRKB, TPST2, TPX2, TRA2A, TRA2B, TRAM1, TREM1, TREM2, TRIB1, TRIB3, TRIM22, TRIM28, TRIM54, TRIP13, TRMT112, TROAP, TSC22D1, TSC22D2, TSC22D3, TSHZ2, TSPAN1, TSPAN13, TSPAN3, TSPAN6, TSPAN8, TSPO, TST, TTC3, TTF2, TTK, TTR, TTYH1, TUBA1A, TUBA1B, TUBA1C, TUBA4A, TUBB, TUBB2A, TUBB4B, TUBB6, TUBG1, TUFM, TXN, TXNDC12, TXNDC17, TXNIP, TXNL4A, TYMS, TYROBP, U2SURP, UACA, UBA2, UBA52, UBA6, UBALD2, UBB, UBC, UBE2C, UBE2H, UBE2K, UBE2L3, UBE2L6, UBE2M, UBE2N, UBE2R2, UBE2S, UBE2T, UBE2V2, UCHL1, UCHL5, UCP2, UFC1, UFM1, UGCG, UGDH, UGT2B15, UGT2B4, UHRF1, UNC93B1, UPF3B, UPP1, UQCC2, UQCC3, UQCRB, UQCRFS1, UQCRH, UQCRQ, USP1, USP14, USP53, VAMP8, VANGL1, VBP1, VCAM1, VCP, VDAC2, VDAC3, VEGFA, VGLL3, VIL1, VIM, VMP1, VNN1, VPS29, VRK1, VTN, VWA1, WASF2, WBP11, WDR1, WDR45B, WDR76, WEE1, WFDC2, WIPF1, WSB1, WWTR1, XAF1, XBP1, XPO1, XRCC5, XRCC6, YBX1, YBX3, YEATS4, YPEL3, YPEL5, YWHAB, YWHAE, YWHAG, YWHAH, YWHAQ, YWHAZ, YY1, ZBTB20, ZC3H12A, ZDHHC12, ZEB2, ZFAND2A, ZFP36, ZFP36L1, ZFP36L2, ZG16B, ZKSCAN1, ZMYND8, ZNF165, ZNF281, ZNF292, ZNF331, ZNF431, ZNF706, ZNF714, ZNF738, ZNF91, ZWILCH, ZWINT
Column: 12967_2024_5854_MOESM2_ESM.xlsx-Supplement_Table_10-Unnamed_6

Paper: PMC11568536 (part 2 of 2)
